Paper: PMC4940289
Source: Rummagene, which extracts columns of genes from supplementary tables. Genes are given as human symbols even where the study used another organism, and not in the table's order.

Column: 10162_2016_Article_569.nxml--ID
Caption: of the gap detection thresholds (GDTs) analysed here were taken from Bierer et al. (20**1**)  Subjects’ details at the time of testingS22S27S28S30S39S48C1C2C3C4C5C6
Genes (8): C3, RPS28, C5, FAU, C2, RPS27, C6, C4A
